Gene lists read by software from the paper's tables and supplementary files (Rummagene). Names were converted to human gene symbols, whatever the organism studied; row order is not kept.

Genes (9): PTPRT ZNF429 PRKACA SMARCA4 PLCG1 PRDM16 ANK1 MSI2 SDHD
Column: 43018_2023_643_MOESM3_ESM.xlsx-SuppT5_-_steamer-cancer_hit
Caption: from a single healthy female clam collected from Larrabee Cove, Machiasport, Maine, USA (Fig. **1**)  Supplementary Tables 1–6

Paper: PMC10663159
